Source: Rummagene, which extracts columns of genes from supplementary tables. Genes are given as human symbols even where the study used another organism, and not in the table's order.

Genes (22): ADH1A AKR1B10 ALDH2 ASS1 BHMT C9 CBS CYP1A2 CYP2A6 CYP2E1 ELF3 F9 FGB HPD MT1E MT1G MT1H MT1X MT2A PCK1 PON3 SPINK1
Column: IJB-23-4-e4122.nxml-Table_2-HCC_vs_Normal_liver_tissue

Genes (30): AGT AKR1C3 ALB AMBP APOA2 APOB APOC1 APOE C3 CBS CYP2E1 CYP4A11 EPHX1 FGA FN1 GYS2 HP MLC1 MT1G ORM1 PHYH RBP4 RNF5 SERPINA1 SERPINA3 SERPINC1 SERPING1 SLC22A1 SOD1 TIMP3
Column: IJB-23-4-e4122.nxml-Table_2-HCC_vs_Cirrhosis

Genes (31): AKR1C3 AMBP ANXA2 APOA2 APOB APOC1 APOE ELF3 EPHX1 FN1 H2AZ1 HSD17B4 ITIH4 LAPTM4B MIF ORM1 PSMC1 RBP4 ROBO1 RPS19 RPS6 SERPINA1 SERPINA3 SERPING1 SNRPB SNRPD2 SOD1 SPINK1 TIMP1 UBE2S ZWINT
Column: IJB-23-4-e4122.nxml-Table_2-Unnamed_4

Genes (20): ALB AMBP APOA2 APOC1 C3 CYP2E1 FGA FN1 HP HPX ITIH4 MT2A ORM1 RBP4 SERPINA1 SERPINA3 SERPINC1 SERPING1 SOD1 TTR
Column: IJB-23-4-e4122.nxml-Table_2-Unnamed_6

Paper: PMC12620838
